Gene lists read by software from the paper's tables and supplementary files (Rummagene). Names were converted to human gene symbols, whatever the organism studied; row order is not kept.

Genes (6): EEFSEC, RAP2C, AGTR2, EBF1, ADCY5, WNT4
Column: main.nxml--Locus
Caption: and RAP2C in the maternal genome robustly associated with gestational duration and preterm birth (**Table 1**)  Six genetic loci associated with gestational length or preterm birthEBF1EEFSECWNT4AGTR2ADCY5RAP2C

Paper: PMC6290110
